Paper: PMC13674045
Gene lists read by software from the paper's tables and supplementary files (Rummagene). Names were converted to human gene symbols, whatever the organism studied; row order is not kept.

Column: v1.xml-Table_1-Symbol
Genes (26): ABI2, ARHGDIA, ARHGEF18, CDC37, CSK, DOCK7, ECT2, GNA13, GPS1, IQGAP3, LMAN1, MTX1, MYO6, NDUFA5, PAK4, RBBP6, SCFD1, SCRIB, SHMT2, SPTAN1, SRGAP2, STIP1, TXNL1, UACA, VAPB, WDR11
